Paper: PMC4734718 (part 2 of 2)
Gene lists read by software from the paper's tables and supplementary files (Rummagene). Names were converted to human gene symbols, whatever the organism studied; row order is not kept.

Column: pone.0148173.s006.xlsx-mRNA_ComparisonB-p-value
Genes (598): TNIP3, MAPK1, YBX1, ABI2, PTGIS, FOXK1, TRIM2, PF4, THBS1, NEK7, SRXN1, MEST, PTGES, CD44, RPS3, TBK1, JAK3, CUL3, RIPK1, RNH1, CLGN, ID1, CCDC50, MFAP4, LAMA1, ING1, MMP1, NID2, TNNT1, NR4A2, GIT2, TENM2, IKBKG, GAMT, LRP2, HLA-C, BMP6, LAMP1, MME, LRCH3, CCR5, TNFAIP3, ACTA1, ANGPTL4, SYNPO2, ENG, IRAK3, AXIN1, SOX2, RPS16, SGTA, PRSS12, HAX1, TP53, MARCHF4, EGFR, HSPB6, ZC3H12A, DDX17, CASK, TAX1BP1, ZNF133, UBL4A, ASPM, F2, VGLL3, RPL14, B3GALT2, UBE2N, RUNX2, JUND, LAPTM5, ARAF, CYTL1, ABL2, TGFBR1, THOC1, ULBP1, PTX3, PDGFA, SPP1, IL36B, IL11, COQ8A, ITGA2, LUM, RECK, COL12A1, IL1A, PSMC5, KIF11, ST13, XBP1, CEBPA, SHARPIN, IKBKE, CALCR, BMPR2, GDF5, SRPX2, CDCP1, KCNMA1, CUL1, BIRC2, ARFGAP3, CD248, PLTP, PSAT1, GTF2F2, TNNT2, TRIM3, NONO, MAP3K5, COPS3, ITGB3, DDB1, TREM1, MYO1A, LRP1, KLF2, TNFSF10, APPL2, IRAK4, MAZ, ITGA4, MITF, MAFF, SUMO3, NRF1, RBCK1, BDKRB1, CXCL12, YWHAE, SPI1, IER3, PLAAT4, PARP1, MALT1, RNF5, VCP, ARL6IP4, HILPDA, LRRC47, NCOA6, RRAD, PTK2, RGS2, DAXX, NUCB1, NEDD8, TGFB1, MMP10, STT3A, DDX3X, RPL7A, RPL10A, BAG3, MRPS2, ELAVL1, CYP24A1, PPP1R14C, MRPL47, PTPN11, NMB, SGSM2, STMN1, TIMP1, IGFBP5, TNF, OGA, MYH10, FBXO3, DBN1, MXRA5, HNF1A, DHCR24, ATF2, STC1, ATF4, UBE2H, TLR3, RNF14, SHTN1, DNMBP, CNN2, IKBKB, CELF2, CEBPG, TUBB, PDK4, FADD, PITPNC1, BAG6, PRELP, MMP3, CEBPE, CARM1, UBE2I, ERG, RPL18, GNG11, AUP1, SP1, SELL, YWHAB, TSC22D3, SLC38A5, ECM2, CABP1, SDC1, SPTAN1, TFPI, MTERF4, RAB27B, S100A13, TNNC1, P4HB, SPRY2, MYH11, JUNB, YWHAZ, ATP5ME, SOX8, YWHAG, ASPN, CCL21, CD4, YTHDF1, CNKSR2, TPD52, TYROBP, KDM2A, NFKB2, TNFSF9, GEM, COL7A1, BCAN, FOS, COL1A2, SFRP1, TMEM158, NACA, FRY, LIF, PRL, TNFRSF11B, ADRB2, TPM2, ALDH9A1, TRAF6, CHAC1, NCOA2, TSPAN2, TARDBP, MATN2, MAPK3, ADAMTSL1, MRPS7, SOCS3, VCAN, POLR2E, GRK3, TPD52L2, UBE2D1, SMURF2, SUMO2, ITCH, LMO7, POLDIP3, IRAK1, CCL2, COL2A1, ITGBL1, TRIM5, CXCR3, AKT1, TAF15, MYO1C, THOC2, GTF2F1, DDAH1, TNIP1, OCLN, STUB1, CCDC68, RPS23, DIAPH3, ALDH1B1, SF3B2, RDH11, MAFB, ACAN, GLB1, MYBL2, ETFA, CALM1, MFAP5, CYGB, BCL3, HSP90B1, GSTP1, SNRNP200, PTPN6, GPR135, VDR, COL5A1, BIRC3, RPS26, UBD, ANGPT1, CDC37, ITGAV, GLT8D2, COL4A1, MGP, FLG, SOSTDC1, CCT5, TAGLN, TBP, CXCL8, RASD1, POMGNT1, MCM6, ATP13A2, CXCR2, ANLN, PSMD4, ETS2, NCF1, FBXO6, PEAR1, PLIN2, ACTC1, PAN2, NPR3, IGFBP1, SESTD1, ALPK2, DAZAP2, PHLDA1, DERL1, FGF2, CPSF7, TM4SF20, FGA, PLCB4, TNFRSF10B, TFPI2, COL3A1, MARCHF9, ZC3H12C, PCYT1B, HSD11B1, RPL17, CREBBP, JAK2, FBLN2, EFEMP1, RPS19, CAPN1, DNAJC7, PPP2R1B, PELI3, NAMPT, AREG, RB1, CCL8, CTSS, RNF31, SCARB2, TNIP2, IGFBP3, RBX1, CLEC2B, PTPRN, CA9, BMP2, CD46, SERPINB7, SARM1, SELENOS, CASP8, CUL4B, JUN, EIF3J, GRHPR, ADRA1D, BRCA1, MMP2, DHFR, NEFM, DSTN, SPARC, SIRT1, UBAP1, TCL1A, NFE2L2, LAMB1, TNFRSF1A, LOXL1, RLIM, RPA2, TNR, MAL2, RPS6KA4, PCSK1, SPTBN1, ACTR2, DYNC1H1, TRIM8, PRKN, YWHAQ, RNF11, TRAF1, COPS4, RUNX1, SLC1A5, CCL20, SVEP1, SUMO4, NUCLEOLIN, BSG, TAF1, PTGS2, PRG4, SET, ACTA2, CRIM1, PTHLH, GLDC, SKIL, SMOX, KXD1, ALB, ATP8B1, AARS1, IQCB1, NELFB, ERGIC1, SLC16A6, FASTKD5, HSPA1A, SULF2, MYOC, TAF1L, CSNK2A1, RPA3, HMCN1, NCOA3, IQSEC1, BMPR1B, PDE5A, THBS3, UBE2L3, CCN2, CCN1, ARHGAP29, CA12, LMCD1, RPS4X, COPS7A, RELA, ANP32E, SPON1, PELI2, SUMO1, VWF, FSCN1, PSMD1, AHCYL1, STAM, LOXL4, CLU, SEC23A, NDUFS1, SFRP2, MAP1B, PDIA3, MAG, TNFAIP6, RPA1, PAK6, NUDCD2, C2CD4B, HSFX1, EFNB2, RPS6KA2, YWHAH, CHUK, SMAD3, PELI1, RBM15, SRA1, HAPLN1, YAE1, CAND1, PDLIM7, SEPTIN11, PML, ITGB1, CUL2, IL5, TPM3, TPD52L1, BARD1, CORO1B, DDX46, CUL4A, DPP4, RPS15A, PPP4R2, RABIF, NCOR2, MYD88, CNN1, CSNK2A2, TRAF2, SCUBE3, MAF, PCDH19, PPP6R3, SF3B1, PLG, CXCR4, C1orf198, ELMO1, CPM, BMPR1A, TIRAP, NID1, PSEN1, IRAK2, TPM4, MAPK7, RASEF, ATF3, MAPK6, ZYX, PRRG4, ALDH1L2, HSP90AA1, TICAM1, COL1A1, LRRK2, PTGS1, ESR1, SULT1A1, HECTD1, PAQR5, SHBG, IRF7, FN1, HSPA4, CAV2, APP, COPS5, MEDAG, PLA2G4A, EP300, SELP, IFNA1, ANKRD1, GTF2E2, NQO1, PDGFB, CCL5, CCT4, UBR1, CAV1, UBC, MYH9, PKD1, NOP56, BECN1, MDM2, DDIT3, LMOD1, MDC1, NCOA1, TXN, ACHE, USP14, TPM1, CP, EDNRA, ATP5F1C, TOLLIP, FBN1, HDAC1, MMP9, FOXQ1, IL1R1, NDN, ELANE, SORD, CTNNB1, MT1X

Column: pone.0148173.s006.xlsx-mRNA_ComparisonB-T
Genes (597): MAL2, CUL2, YWHAH, MDM2, TAGLN, CCL21, CXCR2, TCL1A, VWF, NUDCD2, CHAC1, NPR3, SEC23A, YTHDF1, ZNF133, GEM, CYP24A1, TRIM3, PPP4R2, SF3B2, PTPN6, MDC1, MRPS2, RELA, B3GALT2, LAMA1, PPP6R3, RASD1, BIRC2, LRRK2, SRPX2, CCN1, CRIM1, ZC3H12C, MAF, LRP1, THBS1, HSPA4, NUCB1, TARDBP, NR4A2, ARL6IP4, P4HB, NFKB2, DNMBP, CNN2, SPRY2, TUBB, NQO1, RAB27B, TNNT2, ABI2, POLR2E, CREBBP, HAX1, CYTL1, UBE2I, PSAT1, EDNRA, TENM2, RNF31, COL4A1, PAQR5, THOC2, CD4, ALPK2, PRG4, CD44, MYOC, ING1, NRF1, ALB, MARCHF9, MITF, NELFB, NCOA3, TRAF6, LAMP1, BCL3, TNFSF9, BAG6, ANP32E, HSPB6, FADD, DAXX, TNR, APPL2, USP14, NID1, MYO1C, JAK2, DNAJC7, PLIN2, RASEF, RPS6KA2, F2, KIF11, MTERF4, PSMD4, STC1, PCSK1, FGF2, MEST, SELL, SULF2, ACTA2, NEK7, MYH9, TNIP2, SEPTIN11, RPS3, MGP, ATF4, PDLIM7, BDKRB1, NEDD8, TPD52L1, SYNPO2, KXD1, ATP5F1C, PRELP, LIF, SVEP1, CORO1B, DDX3X, BMP2, MCM6, MMP10, OCLN, RPL10A, ERGIC1, NCF1, CDCP1, MYH11, PLTP, CXCL8, RBX1, SOSTDC1, PDGFA, TM4SF20, RB1, SMOX, EFEMP1, PF4, SPTAN1, DHFR, LAMB1, SGTA, CXCL12, MATN2, ALDH9A1, TAX1BP1, RPS23, TRAF2, CHUK, IL1R1, KLF2, PTGES, IL36B, RPA2, AUP1, PRRG4, SDC1, ADRB2, ULBP1, ZYX, JAK3, RPL18, JUND, MMP9, PPP2R1B, PTK2, MAPK1, RLIM, DAZAP2, YWHAQ, HNF1A, MME, ACTA1, SELENOS, CLGN, TPD52L2, BRCA1, CAPN1, TNFRSF11B, MFAP4, SFRP2, RPL17, CCL8, AXIN1, IRAK3, TAF1, TNNC1, ARHGAP29, RECK, YAE1, PTGIS, IRF7, THOC1, SKIL, COL5A1, IRAK1, COPS7A, CPSF7, ITCH, UBE2N, DHCR24, TLR3, RPS19, SHARPIN, PLA2G4A, PDIA3, YWHAB, HLA-C, UBE2L3, ACTC1, AREG, DDX46, IKBKG, CCT5, S100A13, RABIF, PELI2, SRXN1, GLB1, TRIM8, SNRNP200, RPL7A, COL12A1, CD46, CTSS, LRCH3, FGA, LUM, DBN1, CD248, CYGB, TREM1, IFNA1, EFNB2, IGFBP3, BMPR2, MAFF, MAZ, DDX17, RNF11, SPARC, CCL20, PRSS12, THBS3, PLCB4, SPTBN1, PTX3, TNIP3, PDK4, GIT2, CCL5, AKT1, RPS16, PTPRN, DDIT3, SOCS3, PAK6, GRHPR, HDAC1, SPP1, BARD1, XBP1, FASTKD5, PARP1, CXCR3, RNF14, CNKSR2, PKD1, UBD, BIRC3, NCOA6, ATP8B1, CPM, PDE5A, STMN1, MAPK3, LRRC47, SESTD1, PELI3, ITGBL1, SERPINB7, YWHAG, TNFAIP6, EIF3J, DERL1, TFPI2, SULT1A1, IQSEC1, PLG, ATF3, LOXL4, RBCK1, VCP, RPA1, NOP56, UBE2D1, TAF1L, MEDAG, PLAAT4, ARAF, FBN1, TFPI, CCDC68, NEFM, FBLN2, ERG, SF3B1, MMP2, FOXK1, ATP5ME, MARCHF4, AARS1, SMURF2, COL1A2, ITGB1, FOXQ1, PSMC5, MRPS7, PRKN, NUCLEOLIN, GLT8D2, TAF15, FN1, ETS2, RUNX2, SP1, TSPAN2, MAP1B, ADRA1D, KCNMA1, RPL14, IRAK4, COPS5, ATF2, CEBPG, PPP1R14C, ECM2, NONO, UBR1, PTPN11, STT3A, CUL4A, ALDH1L2, CCDC50, PCYT1B, NACA, CALM1, ALDH1B1, SUMO2, RPA3, SGSM2, RBM15, SLC1A5, TPD52, GPR135, PELI1, FSCN1, STUB1, MYBL2, IKBKE, TYROBP, BSG, RIPK1, YWHAZ, CCT4, DIAPH3, RRAD, SUMO1, GTF2F1, RPS15A, IRAK2, SCUBE3, JUNB, MYD88, ENG, CCN2, PITPNC1, MMP1, MALT1, GLDC, PCDH19, TPM3, TMEM158, HMCN1, STAM, PAN2, CCR5, HSP90B1, TRAF1, GNG11, SPI1, TICAM1, ACHE, TP53, TNFAIP3, CUL3, ETFA, SORD, TBP, YWHAE, PTHLH, TPM1, APP, COL3A1, ANLN, CSNK2A2, SET, SOX2, CARM1, DDAH1, ITGAV, ESR1, POLDIP3, BECN1, COL7A1, ANGPT1, NDN, SCARB2, GRK3, TIRAP, TSC22D3, CEBPE, IL1A, IL5, CNN1, CLEC2B, BMPR1A, NCOA2, MT1X, CLU, IQCB1, COPS3, SARM1, FBXO6, CAV2, SHTN1, SOX8, NAMPT, TNF, DYNC1H1, HSFX1, HSPA1A, TOLLIP, COL1A1, ITGA4, MAP3K5, CP, LMOD1, TRIM2, TPM2, FRY, CELF2, ELAVL1, DDB1, TBK1, RPS4X, NMB, PDGFB, PRL, RPS26, HSD11B1, DSTN, KDM2A, MYH10, PML, HSP90AA1, SHBG, ZC3H12A, RUNX1, NCOR2, CAND1, ARFGAP3, CSNK2A1, RDH11, IGFBP5, RGS2, IL11, MFAP5, YBX1, IER3, UBAP1, CA9, NID2, ATP13A2, CABP1, UBE2H, TRIM5, C2CD4B, FLG, PHLDA1, CEBPA, MAG, SUMO4, GSTP1, SRA1, MRPL47, ID1, ST13, MYO1A, TGFB1, BAG3, TNFRSF10B, VGLL3, CXCR4, FBXO3, CA12, MAFB, EGFR, IGFBP1, ACAN, ACTR2, SPON1, LRP2, PTGS2, ELMO1, CDC37, SELP, VDR, FOS, ELANE, ABL2, ITGA2, CALCR, VCAN, GTF2F2, PSEN1, SIRT1, RPS6KA4, EP300, SUMO3, MAPK6, ANKRD1, CASP8, ASPN, SMAD3, HAPLN1, BCAN, BMPR1B, HECTD1, ANGPTL4, COQ8A, ADAMTSL1, GAMT, TNFSF10, HILPDA, IKBKB, ASPM, MMP3, SFRP1, SLC16A6, CAV1, DPP4, TXN, TIMP1, CUL4B, UBL4A, PEAR1, COPS4, TPM4, RNF5, ITGB3, PSMD1, GDF5, JUN, COL2A1, BMP6, TGFBR1, NCOA1, LMO7, NFE2L2, CUL1, TNNT1, SLC38A5, CASK, AHCYL1, LOXL1, CCL2, RNH1, POMGNT1, LAPTM5, OGA, GTF2E2, UBC, MAPK7, TNFRSF1A, MXRA5, NDUFS1, TNIP1, PTGS1, LMCD1, CTNNB1

Column: pone.0148173.s006.xlsx-mRNA_ComparisonC-p-value; pone.0148173.s006.xlsx-mRNA_ComparisonC-T
Genes (117): TNFAIP3, NOD2, TRIM32, UBE2N, UBR4, EP300, BIRC5, SEPTIN4, MMP8, PEDS1-UBE2V1, ADCY8, BCL10, MMP1, EREG, IL6, OTUB1, CASP1, RELA, ANGPTL4, CSF2RA, BAG6, BIRC3, UBA1, CXCL5, RIPK3, CSNK2A1, SNX7, WDR82, BIRC2, DIABLO, ILF3, RIPK2, UBE2Q2, RIPK1, IKBKE, DCAF7, XAF1, COMP, IL33, E2F1, ARFGAP3, CXCL6, EHF, UBE2D2, COMMD1, CXCR2, ILF2, USP19, TRAF2, GREM1, HNRNPA0, SPHK1, TNFRSF1A, UBE2D3, SLITRK4, HNRNPA1, RIPK4, IL5, CTSS, CD40LG, RAF1, PDK4, MAVS, BEX1, CASP3, MMP13, WDR1, SGTA, MMP3, HNRNPA2B1, DZIP3, TRAF3, UBC, RBCK1, SKIC8, IL24, HTRA2, CASP7, RSPO3, UBE2D1, TAB1, UBXN1, CCL5, CASP9, RNF31, DAB2IP, IBSP, USP9X, USP15, UBE2L3, SYNCRIP, CXCL8, SDC2, TRAF1, POMGNT1, TRAF6, GSK3B, TANK, CSF2, MBTPS1, PABPC1, EGFR, IKBKG, UBE2I, UBE2V1, SUMO1, PACS2, XIAP, CYFIP2, DDIT3, SDC1, RCHY1, PRG4, USP7, CCL20, SLC7A2, IRF1

Column: pone.0148173.s001.xlsx-Sheet1-Comparison_A
Caption: in Table 1. The complete list of annotated DEG expression values is reported in **S1 Table**  Annotated DEG expression values.The complete list of differentially expressed genes together with their expression levels (logFC) and p values.(XLSX)  Click here for additional data file
Genes (250): CXCL5, LOXL1, PLK2, TM4SF20, PRRG4, C2CD4B, INSIG2, COL12A1, LOXL4, TMEM132A, PALMD, MFAP4, NEK7, FGF10, ISM1, MKI67, CYTL1, SULF2, MMP8, SERTAD4, CREG1, CCL20, MMP3, NUSAP1, TREM1, IL1A, MMD, TF, IL33, CXCL16, TENM2, COL1A2, EHF, CXCL6, CPM, RASD1, SFRP1, C1QTNF1, KCNJ2, HSD11B1, DIAPH3, EFEMP1, OGN, BMP6, ASPN, KYNU, RAB27B, PTGES, PSAT1, SLC11A2, C1orf198, NTN1, CXCR4, CCDC68, MELK, NMB, PTHLH, PREX1, PTX3, LOX, TMEM38B, PLSCR4, ASPM, TPD52L1, IL24, MFAP5, IFI6, VCAN, AREG, GADD45B, PODNL1, TOP2A, SCG2, THBS3, DDAH1, TP53I3, CTSS, COL5A1, NPR3, CA9, ALDH1B1, PLK1, CNN1, PTGIS, ITGBL1, MMP10, GREM1, GEM, ECM2, SLIT3, SLC16A6, ALPK2, IRAK3, PRSS12, BRIP1, SLC19A2, TPM2, ROR1, FBN1, COL8A2, ARSG, SLC7A2, RRAGD, NR4A2, CXCL8, MEST, LACC1, COL1A1, HMCN1, PTGS2, GFPT2, CDH6, PLCB4, TAGLN, IGFBP1, ACAN, ADCY8, ANLN, SKA3, ASNS, EREG, MMP13, KCNJ15, PRSS23, CCNA2, PCDH19, KLF2, GNG11, IBSP, B3GALT2, PID1, LTBP2, TNFRSF11B, LRRC15, GPNMB, HAPLN1, CHAC1, CYGB, IL1B, CA12, LBP, PEAR1, IL1RN, BMP2, SLC1A5, HSPG2, JAG1, CLEC2B, FRY, HSPB6, CSF2, PHLDA1, ITGA2, PDE5A, PLA2G4A, CLGN, TNFAIP3, STEAP1, STC1, BST1, BDKRB1, CRLF2, SFRP2, IL6, EDNRA, SPRY2, AQP9, GDF15, THBS2, IL36B, LPXN, SKP2, HIC1, IFI44L, IRAK2, SYNPO2, MME, CALB2, KNL1, TPX2, LMOD1, FOXQ1, LIF, ACSL4, CNN2, TFPI2, NCAPG, ALDH1L2, CYP24A1, COL4A1, RASEF, TMEM119, GLT8D2, KCNK2, ZFP36, TPM1, STEAP2, THBS1, ADAMTSL1, CALD1, COMP, CXCL12, BIRC3, DNER, TMEM204, CCKAR, NDP, PCDHB13, MMP1, CCN2, NAMPT, SRPX2, ANKRD1, BEX1, CP, MXRA5, DPP4, TNFAIP6, FLG, SPON1, CCNB2, CSF3, ERO1B, SCUBE3, PRL, VGLL3, CDCP1, ACTA2, RSPO3, KIF11, COL14A1, SPARC, PRR11, ADAMTS2, PCSK1, IER3, LMO7, SMOX, SPP1, CD248, FOS, EFNB2, IL11, IGF1, TMEM158, RANBP3L, PTPRN, FOSB, PBK, SLITRK4

Column: pone.0148173.s001.xlsx-Sheet1-Comparison_B
Genes (163): LMO7, LOXL4, FLG, ALDH1B1, RGS2, CNN1, STC1, PTPRN, NR4A2, RECK, ACAN, FRY, NMB, TREM1, SULF2, MMP10, SCUBE3, IRAK2, SPON1, TNFAIP3, MT1X, THBS3, ALDH1L2, SPRY2, NPR3, NQO1, TNFRSF11B, SERPINB7, TM4SF20, ACTA2, ID1, IFNA1, HSPB6, IGFBP1, SYNPO2, ULBP1, CPM, CCN1, GDF5, EFNB2, MEDAG, THBS1, PTHLH, ASPN, SLC16A6, CA9, PDK4, MMP1, MFAP4, CLEC2B, PRRG4, GNG11, DIAPH3, ANGPT1, B3GALT2, ALPK2, ASPM, PEAR1, CHAC1, HMCN1, PTGS2, BDKRB1, CYP24A1, TPM1, AREG, SPP1, EDNRA, GEM, SLC38A5, CYTL1, PPP1R14C, ANKRD1, TPM2, ITGBL1, SEPTIN11, MFAP5, TENM2, HILPDA, SMOX, DPP4, LMCD1, PSAT1, MXRA5, MEST, VGLL3, DHCR24, PCSK1, ANGPTL4, CCDC68, VCAN, PLIN2, NAMPT, IL36B, PLCB4, PTGES, PHLDA1, GLT8D2, FOS, HSD11B1, SLC1A5, TMEM158, MMP3, LOXL1, TFPI2, ANLN, IL11, IL1A, CCN2, MGP, ITGB3, CP, ECM2, COL1A1, PLA2G4A, ITGA2, BMP6, PTX3, PITPNC1, PRG4, CRIM1, LIF, SFRP1, ADAMTSL1, DDAH1, CTSS, CLGN, C1orf198, CXCR4, TPD52L1, CXCL12, EFEMP1, PRL, RASEF, CDCP1, RAB27B, NEK7, C2CD4B, BMP2, PRSS12, TAGLN, ATP8B1, CA12, ARHGAP29, CYGB, SFRP2, RASD1, MARCHF4, CXCL8, CD248, PLTP, HAPLN1, TNFAIP6, KLF2, LMOD1, PCDH19, PAQR5, SVEP1, PTGS1, COL12A1, PDE5A, FOXQ1, SRPX2, IER3

Column: pone.0148173.s001.xlsx-Sheet1-Comparison_C
Genes (27): ANGPTL4, MMP13, COMP, RSPO3, PRG4, EREG, MMP8, PDK4, CSF2, SLITRK4, MMP1, CXCL6, IL24, MMP3, CXCL5, IL6, ADCY8, BIRC3, CCL20, IL33, CXCL8, BEX1, CTSS, SLC7A2, IBSP, GREM1, EHF
